Paper: PMC5959940
Gene lists read by software from the paper's tables and supplementary files (Rummagene). Names were converted to human gene symbols, whatever the organism studied; row order is not kept.

Column: 41598_2018_Article_25690.nxml--Gene_symbol
Caption: Our search for predicted target genes of miR-92a and -99a found **3**  Predicted miR-92a target genes and their impact on atherosclerosis via PicTarUSF2MEF2DGDF11RGS3KLF2NADPH OxidaseTRAF3CD51GRK5AdrenomedullinKLF4MYCBP2RYR3CREB1COL1A2GATA6NFAT5ITRPKCεPAF-AH
Genes (16): COL1A2, CREB1, GATA6, GDF11, GPR180, GRK5, ITGAV, KLF2, KLF4, MEF2D, MYCBP2, NFAT5, RGS3, RYR3, TRAF3, USF2
